Source: Rummagene, which extracts columns of genes from supplementary tables. Genes are given as human symbols even where the study used another organism, and not in the table's order.

Genes (8): KRT10 KRT14 KRT15 KRT16 KRT17 KRT18 KRT5 KRT7
Column: Table_1.docx-0-K_type_1

Paper: PMC12283684
